Paper: PMC6060630
Gene lists read by software from the paper's tables and supplementary files (Rummagene). Names were converted to human gene symbols, whatever the organism studied; row order is not kept.

Column: v1.xml-Table_I-Unnamed_0; v1.xml-Table_III-Unnamed_0; v1.xml-Table_IV-Unnamed_0
Genes (9): XCR1 ITGAE FCGR1A PTPRC LY75 CX3CR1 CD207 CLEC9A CD24
